Paper: PMC11699730
Gene lists read by software from the paper's tables and supplementary files (Rummagene). Names were converted to human gene symbols, whatever the organism studied; row order is not kept.

Column: main.nxml-Table_4-Gene
Genes (16): CXCL2, CDK2, CCNB2, CXCL3, CCR7, EGFR, ALOX5, PKM, CXCR4, MT-CO2, CCNE1, CXCR2, RELA, IKBKB, LDHB, CCR1
